Paper: PMC12227540
Source: Rummagene, which extracts columns of genes from supplementary tables. Genes are given as human symbols even where the study used another organism, and not in the table's order.

Column: 41597_2025_Article_5291.nxml-Table_2-Genes
Genes (24): JAK2, H3C2, H3-3A, EGFR, GNAS, ERBB4, IDH1, GNA11, KRAS, FGFR2, IDH2, FGFR3, DDR2, FGFR1, GNAQ, BRAF, KIT, H3-3B, AKT1, ERBB2, HRAS, ALK, CTNNB1, CDKN2A

Column: 41597_2025_Article_5291.nxml-Table_2-Unnamed_1
Genes (11): PIK3CA, STK11, PTEN, POLE, MET, RAC1, NRAS, TERT, PDGFRA, MAP2K1, SMAD4

Column: 41597_2025_Article_5291.nxml-Table_3-Genes
Genes (30): FGFR2, GNA11, CCND1, FLT3, DDX3X, ALK, AKT2, BTK, ERBB3, CTNNB1, DDR2, EGFR, AKT1, EZH2, BRAF, FGFR3, DUSP4, ABL1, FBXW7, CXCR4, AKT3, FGFR1, CDKN2A, ERBB4, CD274, ARAF, ERBB2, FERMT3, DDR1, CDK4

Column: 41597_2025_Article_5291.nxml-Table_3-Unnamed_1
Genes (30): NRAS, GRM3, KRAS, PHLPP1, PIK3CG, MAP2K2, HOXD8, PTPN11, PPP6C, PIK3R2, PLCG2, MAP2K1, HRAS, PDGFRB, MITF, MRPS31, MDM2, IGF1R, GRIN2A, NOTCH1, KDR, IDH1, PIK3CA, NOTCH2, JAK2, PDGFRA, PIK3R1, GNAQ, MET, KIT

Column: 41597_2025_Article_5291.nxml-Table_3-Unnamed_2
Genes (14): RASA2, RAC1, RAF1, SERPINB3, RPS27, TRRAP, STAT3, TERT, RET, WHR1, STK11, TACC1, SNX31, WT1

Column: 41597_2025_Article_5291.nxml-Table_4-Genes_bait_v3
Genes (34): BRAF, ARID2, AR, ATRX, CCND1, BAP1, BCL6, ATM, BRCA1, AKT3, AKT2, BRCA2, CD79B, BIRC2, BCL2L1, ASXL1, BUB1B, CARD11, ARAF, ALOX12B, CBLB, CDC42EP2, BCOR, APC, ARHGAP26, ARID1A, ALK, CCNE1, ABL2, AKT1, CBL, BCL2L11, AURKA, ABL1

Column: 41597_2025_Article_5291.nxml-Table_4-Unnamed_1
Genes (34): CDKN2A, DNMT3B, CDKN2C, CSF1R, CDK6, DICER1, DNMT3A, CYLD, DAXX, CREBBP, DNMT1, CRKL, EPHA2, CIC, DDR2, CDKN2B, CTNNB1, CDKN1A, E2F3, CDK4, EGFR, CHEK2, CDH1, CRLF2, CDK8, CDK12, EP300, CDH11, EIF4EBP1, CDC73, EPHA10, CEBPA, CHEK1, DIS3

Column: 41597_2025_Article_5291.nxml-Table_4-Unnamed_2
Genes (34): FAT1, FBXO11, EPHA8, EPHB2, FLT1, AMER1, EPHA3, EPHB4, EPHA6, EPHB1, EZH2, ERBB2, EPHA5, FAS, ESR1, ERBB4, FGFR3, ETV6, EPHA4, ERBB3, EPHB3, TENT5C, FBXW7, FGFR1, FLT3, FLT4, FGFR4, EPHB6, FGFR2, FLCN, ERG, ETV1, FH, EPHA7

Column: 41597_2025_Article_5291.nxml-Table_4-Unnamed_3
Genes (34): HIF1A, JAK1, IRS1, IRS2, GSK3B, IL7R, HNF1A, GATA1, FOXL2, FUBP1, GLI3, GRIN2A, GATA2, INPP4B, GNAQ, HRAS, GLI1, IDH2, GATA3, GNA11, INPP4A, GOLPH3, IGF1R, HMGA2, JAK2, GNAS, IKZF1, HDAC2, INSR, IKBKE, IGFBP7, IDH1, GRM3, HSP90AA1

Column: 41597_2025_Article_5291.nxml-Table_4-Unnamed_4
Genes (33): KMT2A, MLST8, MSH6, LMO1, JUN, MLH1, KMT2C, MSH2, JAK3, LDHA, MDM2, MCL1, KEAP1, MAP3K8, MAP2K2, KLF6, MET, KCNJ5, KDM6A, MDM4, KDR, MEN1, MAP2K4, MITF, KIT, MPL, MAP2K1, MED12, MAGI2, MEF2B, KDM5C, KRAS, LGR6

Column: 41597_2025_Article_5291.nxml-Table_4-Unnamed_5
Genes (34): NOTCH3, NTRK3, PAX5, MYC, PHOX2B, PIK3C2G, PDGFRA, MYB, NTRK2, NOTCH2, PDGFRB, PAK5, MTOR, PIK3CB, NRAS, NFKB2, PIK3CA, PBRM1, NF2, NKX2-1, NPM1, NCOA2, MYCN, NTRK1, MYD88, NOTCH4, PALB2, NFE2L2, MYCL, PARP1, NFKB1, NOTCH1, NF1, PRKN

Column: 41597_2025_Article_5291.nxml-Table_4-Unnamed_6
Genes (34): RPTOR, PRDM1, PLK2, PRKAA2, PIK3R1, PTPN11, PNRC1, PIK3R2, ROR2, RET, PIK3R3, PTPRT, RUNX1, PTCH1, SF3B1, PTEN, ROS1, PTPRS, PRKCI, RAF1, RNF43, PKM, PIK3CD, PREX2, PIK3CG, PRKAR1A, PPP2R1A, RB1, RARA, SETD2, SDHB, RICTOR, PTPRD, REL

Column: 41597_2025_Article_5291.nxml-Table_4-Unnamed_7
Genes (34): TNFAIP3, STK11, WAS, VHL, TP53, TET1, TEK, SMO, TET2, TSC1, SMARCA4, XPO1, SOX2, TGFBR2, TP63, SUFU, SMARCB1, SPOP, WNK1, SOCS1, SRSF2, TSC2, WT1, TOP1, TERT, TSHR, U2AF1, TBK1, SRC, SMAD4, TNFRSF14, STAG2, SHQ1, TMPRSS2

Column: 41597_2025_Article_5291.nxml-Table_5-bait_v5
Genes (25): POLE, SMAD3, CTCF, FAT4, HLA-A, CCND2, ARID1B, SYK, MRE11, ERCC2, MAPK1, ATR, NBN, IRF4, RAD50, RAC1, PPP6C, MAP3K1, CCND3, FKBP1A, CBLC, ERCC5, PMS2, RPS6KB1, SMAD2

Column: 41597_2025_Article_5291.nxml-Table_6-Genes
Genes (29): RRM2, CDK4, MCL1, IGF1R, KIT, BRAF, E2F2, PDGFRB, HGF, RB1, BAD, ARAF, BMF, BCL2L11, RAF1, ERBB2, CDKN1A, MKI67, CCND1, BCL2L1, MET, PTEN, EGFR, CDK6, MAP3K8, CDK2, BCL2, CDKN1B, CDKN2A
